Gene lists read by software from the paper's tables and supplementary files (Rummagene). Names were converted to human gene symbols, whatever the organism studied; row order is not kept.

Genes (7): TRPM2, TRPM4, TRPM7, TRPC5, TRPC1, TRPV4, TRPV2
Column: fcell-10-954099.nxml--Ion_channel
Caption: microenvironment, MICs facilitate Ca2+ entry into cells through a mechanism known as channel gating (**Table 2**)  Mechanosensitive ion channels and their gating mechanismsPiezo 1/2TRPC1TRPC5TRPM2TRPM4TRPM7TRPV2TRPV4

Paper: PMC9490090
